Source: Rummagene, which extracts columns of genes from supplementary tables. Genes are given as human symbols even where the study used another organism, and not in the table's order.

Genes (12): AICDA, APOBEC1, APOBEC2, APOBEC3A, APOBEC3B, APOBEC3C, APOBEC3D, APOBEC3F, APOBEC3G, APOBEC3H, APOBEC4, GAPDH
Column: pone.0097787.s005.doc-0-RT-PCR_primers
Caption: described previously [33]. Oligonucleotides for gene specific short-hairpin RNA for APOBEC3B, HPV18-E6 and HPV18-E7 (**Table S1**)  Primers and Oligonucleotides information. The information of RT-PCR primers and shRNA sequences used in present study.(DOC)  Click here for additional data file

Paper: PMC4032256
